Gene lists read by software from the paper's tables and supplementary files (Rummagene). Names were converted to human gene symbols, whatever the organism studied; row order is not kept.

Genes (39): C4BPB, CD36, CD40LG, CD59, ENTPD1, F10, F12, F13A1, F13B, F2, F2R, F2RL2, F2RL3, F5, F7, F8, F9, GGCX, GNA12, GNAQ, GP1BA, GP9, HNF4A, ITGA2, ITGB3, KNG1, LMAN1, MMRN1, PF4, PLAT, PLG, PROC, PROS1, SERPINE1, TFPI, THBD, TMPRSS6, VWF, WAS
Column: Table1.xlsx-Sheet1-Supplementary_Table_1_The_list_of_coagulation_related_gene_signatures

Paper: PMC13731337
